Paper: PMC9436054
Gene lists read by software from the paper's tables and supplementary files (Rummagene). Names were converted to human gene symbols, whatever the organism studied; row order is not kept.

Column: pgen.1010294.s008.xlsx-Sheet1-Unnamed_2
Caption: Fig 3A and 3C and **S3 Table**  AD Polygenic Score-Protein Associations.Beta represents average change in protein level among individuals in 90% AD PRS compared to those in the 10%.(XLSX)  Click here for additional data file
Genes (266): ABL1, ADAM7, ADAM9, ADAMTS6, ADCYAP1, ADGRF1, AGR2, AKT2, AOC2, APMAP, APOB, APOD, APOE, ARHGEF7, ARL1, ARTN, ATP5F1B, B2M, B3GALT6, BACH1, BATF3, BPNT2, C14orf93, C1RL, C1orf162, C1orf210, C1orf56, C3, C3orf18, CANX, CAP1, CCDC51, CCL2, CCL22, CCM2, CCT7, CCT8, CD164L2, CD2, CD200, CD300LB, CD8B, CDC25B, CDC42BPA, CEACAM4, CFL1, CHI3L2, CHRDL1, CKAP2, CLCNKB, CLK2, CLN5, CNDP1, COL6A3, COLGALT2, COPS7B, COTL1, CPE, CREBBP, CRIP2, CRP, CRYZ, CSAG1, CSDC2, CSF3, CSNK1D, CTSA, CTSF, CTSZ, CUL4B, CUZD1, DCK, DEAF1, DEFB135, DNAJB12, DNAJC27, DOC2B, DPP10, DPYSL5, DRAXIN, DUSP26, EDDM3A, EFNA4, EHMT2, EIF2AK4, EIF4G3, EMC4, ENOX1, EPHA10, EPHA2, EPHB2, ERCC4, EVA1C, F2, FAM234B, FAM24B, FARS2, FAS, FGF23, FOXC2, FOXG1, FOXRED1, FSTL3, FTCD, FURIN, GAA, GALNT10, GCNT4, GKN2, GNRH1, GOSR2, GPC1, GXYLT1, GZMM, HAVCR2, HCK, HERC5, HS3ST3B1, HSPA1L, HSPA6, IBSP, IGFL3, IGSF8, IL1A, IL22RA1, IL31, IL9, INSL4, ITGB7, KCNE5, KCNF1, KCNIP4, KCTD5, KEL, KIRREL3, KMT2C, LCN10, LEAP2, LGALS3, LRIT2, LRP8, LRRC25, LRRC74A, LRRN1, LRTM2, MADCAM1, MAGEA4, MAN2B2, MEF2C, METTL1, MGAT2, MID2, MMGT1, MMP3, MMP8, MOCS3, MSN, MSRA, NAAA, NAPB, NAT1, NBR1, NDRG4, NEURL1, NEURL4, NFE2L1, NIPAL4, NOTCH3, NPTN, NPW, NR1H2, NRBP1, NRXN1, NUCB1, OPALIN, OSMR, OTUD5, PANK3, PCDHB10, PCSK1, PIK3C2A, PITPNB, PLA2G7, PLAAT2, PLBD2, PLG, POLR1C, PPIL2, PPM1A, PPP1R8, PRKG1, PSD, PSG5, PSG9, PSMB1, PSME1, RAB14, RAB27A, RASA1, RBBP6, RCN1, REG1A, RFNG, RGS7, RNF13, RPLP2, RPS10, RRM2B, S100A13, SAXO6, SCGB1D2, SCN4B, SDHAF2, SELENOS, SERAC1, SERPINA11, SIGLEC7, SKIL, SLAMF8, SLC6A16, SNN, SNRPF, SNX7, SORBS3, SOS1, SPAG11B, SPOCK1, SPON2, SPTAN1, ST8SIA4, STAMBPL1, STAR, STOML2, STX6, SUMF1, SUN3, TBCA, TGFB3, TGFBR2, TJP1, TMEM59L, TMEM87B, TMX2, TNFAIP6, TNFRSF13C, TOM1L1, TOMM20L, TOR1AIP2, TRADD, TREML1, TSSK2, TXNIP, UBE2G2, ULBP2, USP21, USP25, VARS1, VAV3, VPS29, WARS1, WFDC1, WNT10A, XRCC4, ZNF276, ZNF334, ZNF410

Column: pgen.1010294.s009.xlsx-Table_S4-Table_S4_Description_and_evidence_for_role_in_Alzheimer_s_disease_of_each_polygenic_score-associated_protein
Caption: **S4 Table**  Description and evidence for role in Alzheimer’s disease of each polygenic score-associated protein.(XLSX)  Click here for additional data file
Genes (16): ADGRF1, ARL1, CRP, CUZD1, DCK, LCN10, LRRN1, MMP3, MMP8, NRBP1, PSD, RFNG, S100A13, SELENOS, TBCA, VPS29

Column: pgen.1010294.s009.xlsx-Table_S4-Unnamed_2
Caption: **S4 Table**  Description and evidence for role in Alzheimer’s disease of each polygenic score-associated protein.(XLSX)  Click here for additional data file
Genes (28): ADGRF1, APOB, APOE, ARL1, C1orf56, CPE, CRP, CUZD1, DCK, LCN10, LRRN1, MAN2B2, MMP3, MMP8, MSN, NAPB, NRBP1, PSD, RFNG, S100A13, SCGB1D2, SELENOS, SNRPF, TBCA, TJP1, TREML1, VARS1, VPS29

Column: pgen.1010294.s010.xlsx-Sheet1-Table_S5_Proteins_with_pQTL_variants_and_their_association_with_AD_PRS
Caption: **S5 Table**  Proteins with pQTL variants and their association with AD PRS.pQTL- AD PRS assocation was ascertained in a linear regression model with AD PRS as the outcome and pQTL, age, sex, and principal components as covariates. Beta represents the average change in AD PRS for a 1 unit change in pQTL variant where the pQTL variant is encoded as 0,1,2. A P value < 0.05/14, where 14 is the number of unique pQTL variants, was considered significant. pQTL variants within 1Mb of an aptamer were considered as cis-pQTL with remaining variants being trans-pQTLs. A P value < 0.05/14, where 14 is the number of unique pQTL variants considered, was considered significant.”(XLSX)  Click here for additional data file
Genes (14): ADGRF1, ARL1, CRP, CUZD1, DCK, LCN10, LRRN1, NRBP1, PSD, RFNG, S100A13, SELENOS, TBCA, VPS29

Column: pgen.1010294.s010.xlsx-Sheet1-Unnamed_5
Genes (11): APOC1, APOC4, APOE, C7, CRP, KLKB1, LEPR, MAN2B2, PF4V1, SERPINA1, VTN
